Gene lists read by software from the paper's tables and supplementary files (Rummagene). Names were converted to human gene symbols, whatever the organism studied; row order is not kept.

Genes (43): SLC39A8 UBAC1 EBP GDF15 CCDC137 KRT6A CPSF4 RNF114 HMGCS1 SMARCA1 ARL6IP1 IL1A MGST1 DHRS7B PBX2 LYPD3 MCAT MYDGF FSD1 SCPEP1 SDC4 PLCH1 SNRPF KRT33B MMAB WWC3 KDELR2 CRELD2 S100A7 S100A9 SDF4 SPART P4HA2 TPT1 AMIGO2 CALU MRFAP1 NDRG1 SCD ELOVL5 ATP6V0C SLC7A11 HERPUD1
Column: 12906_2023_4008_MOESM4_ESM.xlsx-CRA_Target-Supplementary_Table_S1_Corosolic_acid_potential_target_proteins_predicted_by_proteomics
Caption: of which 25 were up-regulated and 19 were down-regulated (Fig. 2C and Supplementary Table **S1**)  Supplementary Material 4

Paper: PMC10226252
